Gene lists read by software from the paper's tables and supplementary files (Rummagene). Names were converted to human gene symbols, whatever the organism studied; row order is not kept.

Genes (8): CCDC172, FBLIM1, LAMC2, LRRC75A, MAML1, MMP2, PFKM, TSACC
Column: 12885_2021_8388_MOESM1_ESM.xlsx-Table_S4A-Supplemental_Table_S4A_Top_10_hits_for_each_drug_in_each_cell_line_for_knockout_GecKO_Screen
Caption: Primer sequences used for amplification are available in Supplemental Table **S1**  Additional file 1: Supplemental Table S1. Primer Sequences for sgRNA Library Construction. Supplemental Table S2. sgRNA sequences for CRISPRact of individual genes and controls. Supplemental Table S3A. Activation (SAM) Screen results. L2FC Sum for individual drug-cell line combinations and combined. Supplemental Table S3B. Knockout (Gecko) Screen results. L2FC Sum for individual drug-cell line combinations. Supplemental Table S4A. Top 10 hits for each drug in each cell line for knockout (GecKO) Screen. Supplemental Table S4B. Top 10 hits for each drug in each cell line for Activation (SAM) Screen. Supplemental Table S5. Results of pathway analysis and Survival p-values used to make Fig. 2A

Genes (13): AIFM2, AMFR, CCDC88A, FOXD4, PNN, POU4F1, PPP1CB, RGS8, SERPINF2, SPA17, TRMT6, WNT2, ZNF586
Column: 12885_2021_8388_MOESM1_ESM.xlsx-Table_S4A-Unnamed_4

Genes (15): ADGRA2, AIFM2, ARPC1B, ATP5ME, CACNA1C, CCDC61, FBN1, FNTA, IARS2, PDCD2L, RGPD3, SLC22A10, SYNGR3, ZNF267, ZSCAN5B
Column: 12885_2021_8388_MOESM1_ESM.xlsx-Table_S4A-Unnamed_7

Genes (13): ACTRT2, ALPK3, CEP68, PARP4, PLCB2, RASL11A, RTN4RL2, S100A13, SIX4, SPRY4, STPG3, TRIO, WDFY4
Column: 12885_2021_8388_MOESM1_ESM.xlsx-Table_S4A-Unnamed_10

Genes (18): CCT2, CDADC1, CENPE, COL6A1, EN2, FDFT1, GALC, GLI3, GRAMD2A, MAN1B1, NCDN, PLPP2, PRKAR1B, SCARF2, SMAGP, SNX10, SPTA1, TCAIM
Column: 12885_2021_8388_MOESM1_ESM.xlsx-Table_S4B-Unnamed_1

Genes (20): ABCG2, BCAT1, CIB1, ELOVL7, FIP1L1, FLT1, GPKOW, HMX1, LRRC4B, MRPS34, NAP1L1, NFE2L1, NPNT, PROCR, PROKR2, RCAN3, S100A16, SORBS3, SPART, ZNF320
Column: 12885_2021_8388_MOESM1_ESM.xlsx-Table_S4B-Unnamed_4

Genes (20): ACBD3, CEP68, CFTR, EGLN3, ESR2, F11, HRNR, IL12A, MED26, MYRF, OGFRL1, OPRK1, PLAU, PLXNB2, PTPRC, SF3A3, SP3, TMEM131L, VGLL3, ZNF484
Column: 12885_2021_8388_MOESM1_ESM.xlsx-Table_S4B-Unnamed_7

Genes (19): ARHGEF19, CCDC57, COMP, CRHR1, CYB5A, HARS2, HOXA13, MAVS, NKAIN2, OPN3, PTPRE, SEMA6B, SH3TC1, SLC39A3, SLC6A2, SUSD1, TMEM158, TRHR, USP34
Column: 12885_2021_8388_MOESM1_ESM.xlsx-Table_S4B-Unnamed_10

Paper: PMC8164247
